Paper: PMC5692555 (part 3 of 3)
Source: Rummagene, which extracts columns of genes from supplementary tables. Genes are given as human symbols even where the study used another organism, and not in the table's order.

Column: pnas.1708341114.sd01.xlsx-13-symbol
Caption: the APA+, APA−, and SSEA-5+ cell populations using Affymetrix oligonucleotide microarrays (Fig. S2B and **Dataset S1**)
Genes (62): ALDH3A2, ATP1B2, BEND4, BST2, CA14, CACHD1, CACNA2D2, CACNG7, CCL2, CD200, CDA, CDH2, CENPV, CFAP95, CHST6, CHST9, DCLK1, DTWD2, ETS1, FGF2, GAL, GDF3, GPRC5B, GRID2, GRPR, HELLS, IFITM1, IRS4, KCNG3, KCNT2, KDR, LRP8, MAGEB17, MT1X, NANOG, NAP1L2, NAP1L3, NMU, NODAL, OC90, OTX2, PAPSS2, PLCH1, PMAIP1, PSIP1, PYGL, SALL1, SALL2, SEPHS1, SHISAL2B, SORBS1, SORD, ST6GAL1, STARD9, SYT6, TUNAR, UGT8, UPK1A, VASH2, VAT1L, ZIC3, ZNF280C

Column: pnas.1708341114.sd01.xlsx-14-symbol
Caption: the APA+, APA−, and SSEA-5+ cell populations using Affymetrix oligonucleotide microarrays (Fig. S2B and **Dataset S1**)
Genes (147): AASS, ACOXL, ACSL4, ADAM22, ADD2, ADGRG2, ADGRV1, AFF2, AIF1, ALDH1B1, ALDH1L2, ATP1A3, B3GALT1, B3GALT5, BEX1, BEX5, BMAL2, BRINP1, C1orf94, CADM2, CAV1, CAVIN3, CCDC141, CCDC177, CHRDL1, CLGN, CLU, CLYBL, CNTN1, COL12A1, CPT1A, CRABP1, CRYGB, CXCL5, CYTL1, DAB1, DNMT3B, DOCK2, DPYSL2, DPYSL3, DUSP16, ECSCR, EIF2AK4, ELAVL2, ETS2, ETV1, ETV4, FAM124A, FAT4, FERMT1, FEZF1, FGF16, GABRA3, GAP43, GDAP1, GDPD2, GJC3, GNG3, GPR176, GPR3, GRIA3, H1-1, HESX1, HOMER2, HTR1D, IDO1, IGSF1, IGSF21, ITM2A, JADE1, KCND2, KIF1A, KIF5A, KIZ, LARGE2, LMO7, LPAR3, LPAR4, LRAT, LRIG1, MAMDC2, MFGE8, MGAT4C, MRAP2, NALF2, NEIL3, NELL2, NID1, NPTX1, NRIP3, P2RY1, PAQR5, PCYT1B, PDZD4, PGM2L1, PHC1, PIMREG, PIPOX, PLAAT1, PPP2R2B, PREX2, PRKCQ, PROK2, RBP7, RND3, RNF125, RNF157, ROR1, RPRML, SAMHD1, SCCPDH, SCG5, SEMA3A, SEPTIN3, SLC24A2, SLC25A21, SLC6A15, SMPDL3B, ST6GAL2, ST8SIA3, STC1, STK33, STX1B, TCEAL2, TCF7L1, TEK, TERF1, TEX15, THBS2, THY1, TIMP4, TMEM132B, TOX, TOX3, TSPAN2, TTC39C, TUBB4A, UNC13A, UNC5D, USP44, WDR35, WDR44, ZDHHC22, ZIC5, ZNF649, ZNF732, ZNF878

Column: pnas.1708341114.sd01.xlsx-15-symbol
Caption: the APA+, APA−, and SSEA-5+ cell populations using Affymetrix oligonucleotide microarrays (Fig. S2B and **Dataset S1**)
Genes (31): ADAM23, ANOS1, CALB1, CCL26, CDCA7L, CHRNA5, CNMD, DPPA4, FLT1, FZD7, GABRQ, GFPT2, GLB1L3, ITGA6, JAKMIP2, KIF5C, KLHL4, KLKB1, MAP2K6, NETO1, PIM2, POLR3G, PRDM14, PSAT1, PTPRZ1, RAMP2, SFRP2, SOX2, TRPC4, ZIC2, ZNF483

Column: pnas.201708341.nxml--Gene
Caption: Real-time PCR primers→ChIP-seq validationACTBB2MCCND1ESR1EVX2GAPDH #1GAPDH #2GAPDH #3HOXD12K4negNEUROG1SPERT→Real-time PCRGAPDHELF5
Genes (10): ACTB, B2M, CBY2, CCND1, ELF5, ESR1, EVX2, GAPDH, HOXD12, NEUROG1
